Paper: PMC11214395
Gene lists read by software from the paper's tables and supplementary files (Rummagene). Names were converted to human gene symbols, whatever the organism studied; row order is not kept.

Column: main.nxml-Table_2-Gene
Genes (6): APC CDKN1B MSH2 PAX6 SOCS1 STAT1

Column: main.nxml-Table_5-Unnamed_0
Genes (5): AFP ALB GOT1 GPT PC
